Paper: PMC11127205
Source: Rummagene, which extracts columns of genes from supplementary tables. Genes are given as human symbols even where the study used another organism, and not in the table's order.

Column: mmc2.xlsx-P1-homozygous-gene_symbol
Genes (30): PTTG2, LNP1, TMEM230, KRTAP5-7, ELAPOR2, SVEP1, PDGFA, NOP2, ESRRG, HCN2, OR51A4, RNF152, FADS6, HRCT1, BPIFC, OSGEPL1, FAM216B, NEK2, KRR1, CD24, NUP98, FOXO6, PCDH9, PRODH, PAN3, TBC1D7-LOC100130357, RBMS1, CBR4, DNAI7, MRPL9

Column: mmc2.xlsx-P1-potential_comp_het-gene_symbol
Genes (61): ABI2, IGF1R, FMR1, NUDT17, SFSWAP, TYK2, DNAJB11, IPO5, PRKCB, SLC35B1, ATAD3A, CITED2, TPBG, EPX, PCDHGA4, KRT18, MOGAT2, LIMCH1, KCNJ12, AR, SYTL5, SSX7, HDAC9, SZT2, VPS52, DEF8, RIMS1, ASH1L, CPVL, FOXO6, GPR85, VCX, KCNN3, UGT2A1, HOXD10, MRC2, TLDC2, CELF2, XIRP2, OR51A4, TRIM22, PRIM2, DGCR8, ELF1, ETV5, ADCY3, HECA, UBASH3A, CASKIN2, TRANK1, NEB, RTKN2, CEP170B, TTN, SKA3, CARMIL3, GARRE1, TLK1, UBE3B, CANX, FZD3

Column: mmc2.xlsx-P1-X_hemiz-gene_symbol
Genes (5): CNKSR2, STAG2, STK26, RAP2C, ESX1

Column: mmc2.xlsx-P1-dominant-gene_symbol
Genes (57): SPRED1, FLNC, GATA5, CHD8, PROKR2, DIP2B, IGF1R, SOX11, ARID1A, GFI1, FBN2, ATXN3, ROM1, RARB, SLC16A12, C9orf72, HK1, MASTL, PRKAG3, DNAJB11, WDFY3, CD36, PURA, DGCR8, PRDM6, TCF12, TTBK2, ATN1, WFS1, TTN, CREBBP, SEC63, ESR1, ARF1, OPTN, LTBP3, BCR, SMOC2, MTOR, EBF3, HOXD10, UBE3A, TBR1, GCNT2, SCN8A, FDPS, RHAG, KCNJ18, RIMS1, ALX4, ITGA2B, DHX30, ATAD3A, LBR, CAMTA1, ADCY5, PDE1C

Column: mmc2.xlsx-P1-predicted_haploins-gene_symbol
Genes (40): RBFOX2, ARID1A, ZC3H18, GABRD, FBL, NOS1, LTBP3, SEMA6D, FMC1-LUC7L2, EIF4ENIF1, CAMTA1, SFSWAP, CDH20, FEM1C, FAM20C, FLNC, PRDM6, LBR, NPR1, VPS52, FAM78A, PHF14, MTOR, NDST2, VSIG10L, WDFY3, ALX4, LUC7L2, AR, HK1, PTPRD, PTPRZ1, FMN2, MRC2, SNTB2, FOXN1, NUP188, RBM5, POU2F2, OR14A2

Column: mmc2.xlsx-P1-CNV-gene_symbol
Genes (10): MSR1, SBF2, STAU1, VPS13B, FBXO42, SGCB, CXCL13, PTPRM, PRKCA, ZNF606

Column: mmc2.xlsx-P2-homozygous-gene_symbol
Genes (12): TMEM131, ZNF212, FAM76A, ZC3H4, PRMT9, GPD1, CYLD, SNX2, PPP2R1B, SMAD6, NANOS1, MPST

Column: mmc2.xlsx-P2-potential_comp_het-gene_symbol
Genes (22): LTBP1, ENTREP3, LY75, SYCP2, OBSCN, TEP1, ALDH16A1, PABPC3, DSP, HLA-DRB1, NEB, FREM1, MBOAT2, TTN, DGKZ, HLA-C, SF3A2, SCUBE2, LY75-CD302, SPNS1, BTN3A3, GRIK5

Column: mmc2.xlsx-P2-dominant-gene_symbol
Genes (24): FN1, CYLD, AIRE, PICK1, LMNB1, ACTN2, RBP3, SPTAN1, WWOX, SALL2, RAD50, MYH7, IMPDH1, SCN1B, SH3TC2, ATN1, PROM1, PMS2, TSPEAR, CACNB4, POLR1A, FREM1, MSH2, TUB

Column: mmc2.xlsx-P2-predicted_haploinsuff-gene_symbol
Genes (28): ACTN2, TYRO3, SF3A2, SPTAN1, SCN1B, MSH2, MLLT6, ATP2A1, ZMIZ1, PCDHA13, ATN1, NCKAP1L, LMTK2, KRTAP10-7, ST6GALNAC5, FOXN1, SNRNP70, HES2, PI4KA, MYH7, KDM2A, TRAF2, GRIK5, UBE3C, PICK1, DGKZ, PDLIM7, ASIC4

Column: mmc2.xlsx-P3-homozygous-gene_symbol
Genes (6): GLB1L2, OR2T35, MATN3, MADCAM1, PSCA, SART1

Column: mmc2.xlsx-P3-potential_comp_het-gene_symbol
Genes (35): ZNF77, ZNF141, MUC16, ZNF99, PIEZO1, NUP98, CFAP206, HLA-DRB1, MRPL38, PALS1, FBN3, ABCD1, MYO18A, CELSR3, CTU2, ENTREP3, CREBRF, MED15, EGFLAM, BAGE3, BAGE4, LOXHD1, BAGE5, MYLK, TMEM43, CCDC40, MYH3, HLA-A, OR2T35, PNPLA7, RERGL, KLHDC4, TTN, CEP192, OTOGL

Column: mmc2.xlsx-P3-dominant-gene_symbol
Genes (30): MYLK, COL6A3, PIEZO1, AHDC1, HMCN1, TPR, NBEAL2, TTN, DCC, IMPDH1, SLCO2A1, MET, HLA-DRB1, CRYBB3, MS4A1, OTOGL, SETD2, LTBP2, LHCGR, COCH, NSD3, ATN1, KRT16, CACNA1D, GOLGA5, ANO3, MATN3, C1R, CPA1, CREB3L1

Column: mmc2.xlsx-P3-predicted_haploinsuff-gene_symbol
Genes (36): HOXA3, NFASC, ADGRA2, LONP1, C1QTNF4, NSD3, RPS6KA4, MED15, MET, NBEAL2, LRFN5, ARAP1, PIK3C3, RPS6KA6, JAK3, TYRO3, IQSEC2, DDX18, DGKA, FAM219A, CEMIP, ANK3, NUP98, NMNAT2, ABCD1, PWWP2A, ATN1, ANO3, TTBK1, TDRD5, SLIT2, MYO18A, SBNO1, AHDC1, FOXN1, PHKA2

Column: mmc2.xlsx-P4-homozygous-gene_symbol
Genes (16): SNX2, IGDCC3, KCNN3, FCGR3A, NBPF20, NFAT5, CTH, LMF1, NBPF19, PRIM2, SBDS, NBPF10, NBPF9, DNAJB11, EPC1, CLPTM1L

Column: mmc2.xlsx-P4-potential_comp_het-gene_symbol
Genes (38): SLC4A8, MAGEC1, CCDC158, PAQR3, RAB40AL, BAGE5, CCDC90B, GART, STBD1, PKP2, ADPRHL1, TTN, KCNJ12, HLA-A, BCL9L, CLASP2, ORC3, PACRGL, PRRT4, ARSD, FMN2, ENAH, POM121L2, TEP1, BAGE3, VCX3A, NBPF10, NRP2, BAGE4, CPS1, INTS7, SMCR8, WDR89, DNAH2, MAP4K2, TNN, AHI1, MYO15A

Column: mmc2.xlsx-P4-X_hemiz-gene_symbol
Genes (7): CXorf38, MAGEC1, HS6ST2, VCX3A, AR, SLC7A3, RAB40AL

Column: mmc2.xlsx-P4-dominant-gene_symbol
Genes (37): ERCC6, IL17RD, FAT2, BCL11B, DNM1, UCP3, PIEZO1, MCC, ALPK1, ATP1A1, HLA-DRB1, TLR3, PRX, FOXN1, SELENON, NOD2, TRRAP, APOB, LMNA, ATN1, KCNN3, SYNE1, KRT71, DNAJB11, BRCA1, SGCE, ASXL1, AUTS2, AARS1, JAK2, CACNA1H, KRT75, EDN3, KCNJ18, SLC2A1, NPM1, IL31RA

Column: mmc2.xlsx-P4-predicted_haploinsuff-gene_symbol
Genes (18): SAMD4B, PELI1, ADAMTS10, ATP1A1, LMNA, SEC16A, RBM24, WDR87, VPS18, CASKIN1, MYL11, TOMM40L, ARHGAP5, TLX1, SLC4A8, RNF40, FOXN1, ABCG4

Column: mmc2.xlsx-P5-homozygous-gene_symbol
Genes (32): CPVL, FOXO6, KCNJ6, GOLGA6B, PYM1, HOXD10, FBXL17, MAP2, SLC9A1, PAPSS2, RBM6, ALDH3B1, HLA-DRB5, RPL14, PTGR1, CD24, SLC35B1, KLF7, SCAPER, SBNO1, TLK1, CEP131, CNOT6L, KDM5A, CERS5, PRODH, H3-7, CATSPERT, HLA-C, DNAJB11, FBXL6, SKA3

Column: mmc2.xlsx-P5-potential_comp_het-gene_symbol
Genes (94): OLFM3, SEPTIN3, PIEZO1, SAMD1, ANKRD1, KCNN3, MICAL3, APBB2, CEP135, MSR1, STAU2, DNAJB11, ESRRG, TNFAIP3, ZNF521, NPAS3, NOTCH2NLC, PKN2, FLI1, IGSF9, TLK1, QKI, NEFH, DRC3, BPIFC, PLPPR5, HOXD10, CUX1, PTBP2, MOSMO, UBE3A, TBCE, CALM3, STRBP, HRK, MYCN, BMP5, TLX3, LSM14A, HLA-C, CDH2, ESX1, UGT2A1, FAM178B, HIVEP2, RBM6, OR2T2, HMGB1, MON2, CPEB2, ZNF677, NUP98, HTRA1, ZFHX3, CHCHD1, FADS6, AGRN, PRIM2, SLC9B1, FOXK2, KIAA0586, ARHGEF10, PTPRN2, HRCT1, FCGBP, RNF215, FMR1, GPLD1, UBLCP1, PDE4DIP, ZFR2, TTN, MIIP, DNAH5, ROCK2, ZNF180, SLC35B1, FAT1, TRPM3, MAPK12, RBM46, CBX5, PHF13, ABHD17A, THNSL1, NRXN2, MMP8, TSC22D4, KLF5, HLA-DRB1, AP3S1, NTN4, KCNJ6, SKA3

Column: mmc2.xlsx-P5-dominant-gene_symbol
Genes (79): POLR3B, MAGEL2, IGF2BP2, DPP6, ZBTB20, RAI1, CYP3A5, MSH2, SCN3A, DEAF1, MSH6, CPOX, ADCY5, TTN, TTC21B, SLC9A9, PDGFRB, SMAD3, GFI1, PRODH, TGFBR2, BCL11B, SLC3A1, ARHGEF10, HLA-DRB1, COL1A1, HSPD1, NEFH, PURA, PHOX2B, PIEZO2, FGFRL1, PLEC, UBE3A, ATR, SEC63, KCNE3, FLI1, RUNX2, DNAJB11, NBEAL2, SLC16A12, GABRB1, EVC, LRP5, STIM1, KIF21A, KCNN3, COL4A4, NRIP1, CAMTA1, TOPORS, TCF4, HOXD10, INS, NF2, MMP19, TSHZ1, TRDN, YEATS2, SETX, PER3, MSR1, SYNE2, STEAP3, ROR2, PIEZO1, CALM3, TNFAIP3, DSTYK, SYT1, MYCN, ZFHX3, RTEL1, KCNJ6, C9orf72, LHX4, KCNMA1, PDX1

Column: mmc2.xlsx-P5-predicted_haploinsuff-gene_symbol
Genes (46): CCNB3, CDH22, IRX5, VPS26A, CCAR2, UPF3B, SCN3A, ICE1, LRFN3, MYCN, FAT3, IGF2BP2, DLG5, UBQLN2, NF2, CLOCK, GPM6B, LENG8, GASK1A, GPR101, AMMECR1L, FAM20C, SMG6, KALRN, COL27A1, PRKCQ, MSH2, PLXNA4, NTN4, TSC22D4, BMAL1, ROCK2, GSE1, ADCY5, KCNE3, POLR3B, MOSMO, RBM46, PDGFRB, YPEL5, FOXN1, SRRM1, CALM3, SRRM2, USP15, SETX

Column: mmc2.xlsx-P5-CNV-gene_symbol
Genes (17): IRAK2, EYA2, FOXK1, IQCM, PHACTR4, ERICH5, SOX6, TERF2, OBI1, TSHZ2, IGSF21, MTA3, PCDH15, AHCTF1, POGZ, BLTP3B, DNAJC15
